Paper: PMC10543709
Gene lists read by software from the paper's tables and supplementary files (Rummagene). Names were converted to human gene symbols, whatever the organism studied; row order is not kept.

Column: jciinsight-8-167712-s129.xlsx-Sheet1-Unnamed_4
Caption: Supplemental table 2
Genes (1575): BCL2L1, UNC5D, CEBPZ, DIPK2A, ADH1B, SCLT1, BRAP, CYP4F2, CREBRF, SYNE1, ZNF24, NPEPPS, HECTD2, UGGT2, KIF1B, VMA22, CYP1B1, LAMA3, VPS4B, SATB1, HOXB7, SCRIB, MANEA, LMNA, UGT1A9, EPS8L1, VPS29, ADA2, ZNF486, DHX29, RPIA, DNM2, HSD17B13, VPS26C, PDRG1, NOP9, DUSP7, MIOX, MPRIP, EIF3L, TAF9B, ZNF3, FLI1, TXNDC16, SNRPD3, NCEH1, TMBIM6, CAMTA2, ZNF680, LAPTM5, NHERF1, NECAP2, BANP, GPAT4, CHMP2A, EIF3B, CNOT1, CYFIP2, HERC6, NDUFC2, ASAP2, MTARC2, LARP1, PRPF19, PSME2, TRIM33, TNFSF10, CFI, RHCG, DRG1, SLC2A13, EIF4G2, ZNF583, FAM91A1, DENND5A, PLCL1, LCMT1, SYNPO, MOB1A, ACTR8, PFKFB3, CCDC59, MYO1E, COX7A2, SHOC2, ATP1B3, MTOR, PPP2R3A, DCAF7, NFIL3, COPS5, RARA, UBA3, NAP1L4, GRIP2, NUDT6, DENND2D, CSNK2A2, U2AF2, KIF21A, EEF1G, AGL, INO80C, PSMD8, FGD5, MYO1B, FAT2, WDR18, SMC4, MOB3C, RBM22, TIMM13, GET3, DDB1, ARHGAP24, AP5Z1, SH2D3C, LTBP3, EXOC6, MTMR6, BNIP3, CNDP1, DNAJC16, HDAC1, RPL7, PELP1, CPAP, AAR2, UBP1, FGA, ZNF195, AEBP1, PNPLA6, MPC1, ARHGAP18, TENT5B, KPNA2, HSP90B1, NAA15, CD53, CDYL2, WBP2, IREB2, CHD4, PPL, GAMT, FBP1, WWTR1, MGME1, MATR3, CNOT4, SLC17A3, GPHRA, CUEDC2, RIPOR3, PCBP2, PDE6B, FSCN1, USP5, RPS17, GRIK5, SAMD4B, MBLAC2, GART, GBP4, LSM7, ARHGEF26, USP9X, ACY1, ACTN4, SMARCA1, DUSP6, SYNPO2, TRIM25, NCAPH2, ZC2HC1A, ZYX, FOXE3, ITFG1, NR1D2, CSNK1E, CCDC97, ELOVL1, B3GNT2, KLHL20, SKIC3, RBM23, DCLRE1B, GIMAP6, ACACB, SP100, CCDC82, SLC44A2, MT-ATP8, LIG1, RRM1, SNX30, NBPF1, MYO18A, MTX1, RIOK1, PEA15, ALMS1, RAPGEF5, CEP85, IVNS1ABP, NFRKB, KIFC3, IPO7, NUP153, GDI2, PDZK1IP1, NACC1, DCLRE1A, PI4KA, MAP3K20, COASY, IFIT3, TRAM1, AHSA1, DDX39B, MPV17, SPRED1, TATDN1, NEMF, CACYBP, QTGAL, OGFR, PC, SLC23A1, TES, ZNF148, MRPL18, ZMIZ2, HAGH, GID4, ZEB2, VCL, DDN, NUP160, KBTBD6, AKAP11, TFEB, PTPN23, DNAJA1, ARIH1, UGT8, MYO1C, CFAP251, BBOX1, ARHGAP1, ZFYVE16, HIPK2, SUN1, LARP4, RBM25, MGRN1, NOP16, FHIP1B, INTS9, HCFC1, TM9SF3, TNK2, PIGU, BCAR3, TMOD4, USP48, NCSTN, VPS37B, ASB3, FLNA, TXNIP, HERC5, OSBPL2, SLC6A19, NEDD4L, MYO6, DGUOK, TRABD, SDS, MLH1, SSR4, NEB, MSH3, TNS1, RMC1, PDE2A, ZNF708, AZIN1, CRAT, TUBB4B, OSGIN2, DNAAF5, ATXN2L, MARCHF5, GBGT1, SLC26A6, CLPTM1, ATP6V0E1, SP140L, SLCO3A1, GNA14, COPS2, ATP1B1, DHX8, BHLHE40, SAMD9, ADSS2, NPC1L1, HIKESHI, BIN2, CCNJL, C11orf96, VPS13B, CLEC5A, HMOX1, MCRS1, HAT1, CYP51A1, ZNF107, NFKBIA, LYSMD1, GALC, AMZ2, ARCN1, ZNF394, ZNF697, WDR17, SMC1A, ABCD4, LMF2, PIK3C2A, SRL, CMIP, UNC119, DEGS1, UBXN6, SMARCA4, C7, TUT7, SEC61A1, PRPF8, ACTR5, EIF2AK1, HSPA1B, MAU2, HERC2, POGZ, ARHGAP35, LEMD3, SPOP, SLC68A1, SGK1, FLT4, C1GALT1C1, GTF3C3, ATPAF1, C2orf42, ZMYM1, MAGEF1, CAND1, SLC47A2, VPS4A, ECI2, HNMT, SPTLC2, PPP5C, SART1, MCL1, EDEM3, PARD3B, ETNK1, TDRD7, PDE5A, HSPA4, CALD1, PATL1, GGA2, NET1, ANXA7, MTREX, SLC23A2, RPL13A, ARHGEF2, GPX4, RPL27, PRR12, ZNF12, PDK2, ITGB4, MKLN1, VPS11, FKBP4, COX4I1, SF3B6, INPP5B, E4F1, ZNFX1, HERC3, S100A8, PODXL, PTPRC, ANKHD1-EIF4EBP3, IFT88, ZKSCAN8, MAN2B2, MSRA, ZNF493, DCAF13, RNASEH2B, FOLH1, MATCAP2, LRRC47, RRP36, GNAI2, CRKL, DST, PEX3, TCAF1, MACROH2A2, LRRC42, ACOX1, PLXND1, SPECC1L, EP300, USP8, PAFAH1B2, STAT6, ELOVL5, NT5C2, DHX32, RPS21, SMC5, NTPCR, IL32, CD109, CHORDC1, PSMB4, TBC1D4, BICD2, DOCK2, OPA1, NUP188, IFIT1, ITPKC, WDR59, UBR5, MTCH1, CCND3, IL13RA2, LIMA1, TLR2, DNASE1L3, OGFOD2, FN3KRP, MYG1, AHR, AP3D1, ERC1, ZMYM4, VWF, KLHL12, PLEKHA2, DCTN1, SET, HUWE1, PDLIM2, SLC30A2, SLC10A6, COMMD10, MINK1, A2M, ESYT2, PGM5, TSEN34, MED13L, ITPR1, MAP3K5, ARHGEF12, KANK1, EIF3M, RDX, EEA1, CDC50A, SSR1, MYO9A, CIZ1, CUL4B, DPYD, DDX47, RWDD3, CYB5R1, RNF145, ABLIM2, S100A16, TOMM5, EHMT2, ACOT7, FCSK, NBAS, TUT4, SBF1, TFIP11, ZNF138, FCN3, USP13, RPN2, C4A, ERGIC3, USP6NL, RELA, SH3BP4, USP32, CYP2C9, STON1, NEK4, BUB3, PICK1, SNRNP200, SVIL, GDA, ATP2B4, SUPT16H, TMEM116, F8A1, MCC, FBXO38, DLG2, KCNJ1, GJA4, NHERF2, TPD52L1, SLC2A9, KDM2A, NPM1, LPCAT2, KLC1, UFD1, PIGK, GC, EXOC6B, NASP, PPP2R5C, AFF1, ZNF570, IPMK, ZNF675, ALG9, DDHD2, CHN2, PLXNA3, NUP107, OPHN1, PLXNA4, STK24, ABTB2, HERC1, PNP, TAB1, FES, AGPS, NSUN3, ARFGAP3, MOAP1, ACOX3, RASL11B, GADD45A, PPHLN1, MX1, CDC42BPB, KLHL11, SLC28A1, LMAN1, NDUFS5, KANK2, AQR, MBNL1, SLC30A6, RAP1B, AQP7, SLC7A2, MTA2, SF3B1, DYNC2I2, NFE2, PPP1R1A, STARD7, UPF1, GBA2, MBNL2, NMD3, TAF5, HSD17B6, EXOC4, CAVIN1, AKAP9, RHOBTB3, GNA11, RPS6KA2, CAPN1, NXF1, ARHGEF37, UGCG, RPL15, ELP1, ZBTB11, ZNF292, TIPARP, SH3KBP1, NFE2L2, TTC21B, ZBED6, POLK, SMAP1, SUGT1, ABCD1, KIDINS220, KLHL29, DENND4B, FKBP8, PRMT1, EHD2, JAK2, ANK2, CABIN1, VPS41, WDR35, KCNJ5, SLC35H1, TSPAN1, EIF3H, MYOM2, YY1AP1, SELENON, TGFB3, SYNE2, CCND1, KLC4, KYAT3, CASZ1, PEPD, SMARCB1, SHQ1, MAPK1, GALK2, TMX3, POLR2E, ATM, RTL5, TMEM209, PARP4, BLTP1, ICE2, DESI1, MGA, SF3B5, TSLIG3B, MIER1, NSA2, FOXK1, TDP2, HSP90AB1, STAT3, FZD2, ZNF106, WEE1, MYL6, BCAS3, PDIA6, SLC2A12, RASA3, GSTA4, HNF1B, ACOT11, ASH1L, ANPEP, UNC13D, SLC4A1, MYO5B, KLHL5, RBMX, KANSL3, TMX2, S100A6, RPL39, MTCL2, CTDSPL2, RFTN1, FLYWCH1, USP4, CERT1, DNAJB5, PKHD1, CYB5R3, KIAA0513, MAN1A1, PTH1R, MTSS1, USP7, EPC1, MGST1, SEC16A, SPTAN1, CAPN2, NLN, ANKRD22, PSMC4, RB1CC1, PDZD2, RPS11, LTN1, GPAT3, MRPL43, TMED7, CEP192, VPS13A, PICALM, ASAP1, TAF1, ATP6V0D1, MSRB1, ZNF684, ZMYM3, SREBF2, ISG20, NCKAP1, RALGPS1, CROT, FABP1, ARAP3, SMARCE1, UGGT1, NSUN4, IFT140, PACS1, STAT1, SEL1L, ZNF506, CCDC88A, SEC13, APBB3, ARHGAP27, FLII, LITAF, NANS, DYRK2, MRPS33, ACSL4, PSMB6, RPUSD2, STK17B, GNL2, CYP4A11, ITGAV, CSTF2T, PHKA2, ZNF318, ALPK2, TUBB3, ZNF724, PCF11, DOCK7, THOC2, ELF1, PRKDC, COMT, NAPSA, MOCOS, ABHD4, DAAM1, JAK1, MATCAP1, APPL1, CSNK1A1, PSME3IP1, L3HYPDH, TAP2, SPATC1L, SAMHD1, RNF111, ACO1, TAGLN, RIOK3, ALG5, SERPINH1, ARL14EP, CLIC4, FAR2, RENBP, RNASEH2C, UNC50, ITPR2, GNAS, DNTTIP1, RGL1, TMEM106A, CREBBP, SERINC3, TASOR, SEMA3B, INPP5E, ATG5, NRDC, G3BP2, H2AZ1, EMC2, DHX9, ARL2, KEAP1, TXLNA, ACAP2, KPTN, CADPS2, RMI1, PIAS3, NF1, PLCG2, SF3A3, IDH3B, GUCY1B1, PARP15, WDFY4, TPM2, GPX3, CDON, PDZD11, MYH11, SEC14L1, FNDC3B, GTF3C4, F13A1, HYCC2, MED20, ATP6V0D2, LDOC1, PLXNB2, PITPNA, RCN3, GBP3, CHEK2, PTPN13, DOCK1, CSNK2A1, STRIP1, ZER1, SLC44A3, DPEP1, NUP42, PPP4C, TBK1, HSP90AA1, VPS39, TARBP1, WDR3, ADNP, WDR6, STAT2, MAPKBP1, PRPF40A, ERMP1, RAPGEF6, ZNF71, BTBD3, C3, RPL29, CLUH, TBC1D9, CDC37, UNC13B, YES1, HNRNPK, TPP2, SPTBN2, ASS1, VIM, WDFY3, RPL7A, TENT4B, CHST12, SLC25A3, FOXC1, GALM, INPP5K, IFT70A, C1D, ASPA, DDX60L, OSBPL8, CDC16, INTS1, AIG1, TOP3B, INPP5D, ITM2B, PTBP3, LRRK2, PCMT1, SF3B3, VPS13C, NDUFA12, TUBE1, MAPKAPK2, TUSC3, ABHD17C, DDX50, CPSF1, SCAP, IKBKG, MON1A, ALYREF, RAB1B, COL6A2, VPS53, MED18, ZMYND11, ORC2, CD55, CLCC1, EEF1AKMT2, IQGAP1, TRAM1L1, XPO6, PAH, NFE2L1, ARL4A, EIF3I, RPL17, WDR1, FGGY, LLGL2, CPVL, SLC35B1, FN3K, MYO1D, RPL19, SLC38A6, CEP63, MYO10, ZNF529, KLHL3, FNBP1, WASHC5, ZNF710, CBX3, METTL14, ARAP1, GATAD2B, ST3GAL1, MRC1, F8, PPP1CB, PREX1, RCOR1, HDAC6, GBE1, F2, CCDC14, DPP7, ZNF254, COPB2, UVRAG, SBF2, PRPF31, UBE2N, RALGAPB, WTAP, EXT2, WASF2, MYLK, ROCK1, TOPBP1, MAGT1, HERC4, SCCPDH, ANAPC1, NOC3L, BTBD10, H6PD, TCF25, TIMMDC1, SLC4A11, GOLGB1, CELF1, RB1, HCFC1R1, SIN3B, MAOA, AOC1, ESS2, TRAPPC11, FTSJ1, FLT1, ATP6V1A, AGXT2, USF1, DPY19L1, SUPT6H, STOM, AOX1, GBA3, MSH6, SYNRG, HSPBP1, GLI2, PARP8, XRN1, TBX3, EXOC2, DYNC1I2, QTRT1, GNPAT, NAPA, GLDC, GNL3L, ARID2, SERINC1, PSMD7, SUPT5H, PIGT, VPS26A, CBX6, CBX1, TMX4, CYP3A4, PHKB, MCM4, PRPF6, DOCK5, MARF1, CSE1L, KCNJ15, TP53, HDAC9, IFT122, PTPA, LATS2, DNAJB4, TOMM70, GPR39, SAV1, NDUFB6, IFT38, CNNM3, BICC1, PTBP1, BBS9, XPO1, AFF4, NUCLEOLIN, PSME1, DOCK9, NUP98, LACTB, COPA, AP3M1, DDX52, UTP20, COPS4, CLIP3, GNA15, MCCC1, PKD2, VCPIP1, RPL35, RICTOR, CCNE1, DSG2, RBBP7, CEP85L, DLG3, DNASE1, KDM5A, PDGFRB, HELZ2, GPS1, TCF21, DCAF5, SPRED2, BMS1, KIFAP3, KCTD20, RAD21, ECPAS, DPY19L4, FAF2, RPS29, EIF2A, EPB41, IFIT2, NUP133, SF3A1, POLR2B, STK3, FBRS, SUN2, COL6A3, KIF18B, FRMD3, SNRNP40, FGR, ABCF3, INTS14, PPP2R1A, LAMC3, TRAPPC6A, PHF10, ITM2A, RPP21, ARHGAP5, TNS2, EIF3A, KCTD3, APOL2, ENTPD3, CPT1A, TTLL5, MOB3A, TEP1, TOR2A, BAIAP2, ENC1, MMP11, SLC35A5, HDAC2, TRIM24, ZBTB6, KIF13B, DLG1, NCOA7, CEP89, AQP1, ATP9B, YTHDC1, XYLT1, ABLIM1, CLTC, MAFB, SH3BP5, TMEM69, GABRP, RBL2, NRARP, SRRD, CAPRIN1, MYLIP, SYK, HNRNPUL2, SRSF10, TRIM6-TRIM34, CTDP1, ABHD3, PCED1B, FRMD6, TMEM161A, KLHDC3, UBR2, FOXN3, DNAJB1, MED21, COPE, CYB561, SCNN1B, RASGEF1B, SPCS2, BMP7, PPP1CA, SUPT20H, RPL3, GOT1, KLHL27, HIF1A, FOXJ1, PIK3CD, UBE3A, SHC1, ELAC2, PEX5, BAIAP2L2, KTN1, ANKZF1, TUBGCP2, PITHD1, NAF1, PDCD6, PTK7, FLNB, H2AC19, HPS3, SNX4, PBK, AMOTL2, RBFOX2, PSMD6, SLC13A1, PRPF18, DDX60, PTPN6, SNX8, NCAPD2, ZNF598, PTPN12, PARN, UBA7, UNC119B, SOAT1, CRNKL1, CTDSP1, OLFML1, SPTBN1, TUBA1A, FEM1A, TDG, NRDE2, CRYBG1, CPNE6, ATP5MC2, ATXN10, SPP1, ITPKB, POLR2A, ALG12, WDR11, RASGRF2, GTF2F1, FTSJ3, GTPBP10, KDM4B, POLR1A, CRTAC1, DPP4, VAT1, SIN3A, CRYL1, UQCRH, RFX2, ZNF175, SPAG9, SEMA3G, MORF4L1, XRCC5, ZFYVE26, IDO1, PODN, PPM1D, FBXL5, RARS1, AP2A1, SF3B2, HNRNPL, PMM1, AKTIP, ZBTB38, GSS, UBE3C, PTPRB, ARPC3, EMC3, DOCK4, RGN, CNDP2, TENT4A, NUDT12, RSRP1, NNMT, NUP85, ANKRD17, MYORG, TRIOBP, NBPF19, RPLP2, UBA1, RASGRP3, MIS12, RABGAP1, CCND2, GIPC3, BIRC6, NEK9, MAGED2, AKAP1, MLPH, AHCYL2, FAM120B, TMED9, WDR24, DGKE, GAR1, ERG, ANKRD10, NOL10, THAP2, GLYATL1, TM7SF2, ARMCX2, SBDS, PPP1R21, HHAT, ITPR3, HGD, ASB1, ROCK2, MCM3, SERBP1, ATXN7L3, FZD8, SLC17A5, ORMDL3, PPM1G, ARL6IP5, ZC3HAV1, DENND3, FNIP2, PCM1, SURF4, ZNF681, MSN, COL14A1, HSPB1, ARHGEF1, DHCR24, P3H4, ABI1, EEIG1, EAPP, DYNC1H1, APBB1IP, TTI2, CPNE3, TMEM181, RSAD2, TTC14, FBXO6, PLOD1, TSC2, HP1BP3, CEP15, EEF2, PPP4R3B, NPHS2, MTA3, NSMAF, MAP3K6, CDK5RAP3, KL, HSPD1, SLC12A4, PLEC, GNAI1, EIF2S1, SUFU, MTMR10, KAT14, CD302, EIF2AK2, MT-CO3, RCN1, RAD17, CYBA, POLR2C, EPAS1, CEPT1, IFIH1, AMOTL1, PAQR7, CAB39, KRT18, CRAMP1, ADI1, ACSL5, CUBN, UBR7, GABARAPL2, PTK2, LYL1, DNAJB6, EHD3, KAT7, MYCBP, SCIN, ABI3, NOL9, HLA-B, ID3, TMCC3, GPT, WDR36, TOP1, PTGER4, BABAM2, PHB1, FBXO31, ARHGAP29, PPARD, RPTOR, DLG5, HELZ, PARP12, MED12, PTPN14, IRF2, RRAGD, ZNF32, BAZ1B, TRPM4, GNL1, DDX24, BCKDHA, ATP1B2, ZFAT, GTF3C2, SPG11, ACTR10, HSD17B4, RAD50, PRPS2, RHOBTB1, TENT2, ARHGEF28, CUL1, MACF1, TTC27, ATAD2, UPF2, NOSTRIN, CAPN5, VWA8, TNFAIP2, USP19, CLPTM1L, AHNAK, LRRC8C, LAMB2, GALNT14, GMPR, MYCBP2, SPRYD3, COX7C, PIGW, CAPN6, GIPC1, TTL, GZF1, ROR1, MTNAP1, PAIP1, BCAS2, LYPLAL1, C15orf40, ALDOB, ADD1, PTGR3, CYFIP1, BBS4, DNAJC10, GGT5, TOP6BL, KLHL24, JADE2, HLA-A, PRKAG2, PRRC2C, POLE, PCYOX1, DYNLL1, H3-3A, TULP4, NT5DC1, CLPB, DPT, SCP2, BSCL2, SCNN1A, FDPS, SPCS1, DENND1B, PAK4, MYSM1, ETS2, HNRNPA1, TAPT1, PPP1R13B, SMU1, UHMK1, TGS1, CWF19L1, SNRK, SMG1, CYP20A1, CEP41, KLF3, KIF7, FAM120A, BAIAP2L1, HEXA, AP2S1, KLHL26, CALCA, SEL1L3, PIK3R4, CLIC5, URB1, RPRD2, PEX1, COG1, DCAF17, CCDC146, METTL3, TRANK1, CLCNKB, ZWILCH, CC2D2A, VPS37A, YPEL3, CPLANE1, PLPP1, HNRNPH1, SLC25A32, ZNF181, ASTN2, MED23, KIN, ADH5, SPATA13, PCLO, CAMLG, EXOC3L2, AP3M2, GEMIN5, HAPSTR1, MYH9, TNC, AKAP13, ACLY, TRRAP, CLASP1, UTRN, IQGAP2, BTN3A3, NCAPD3, TRAPPC2B, GRAP, DICER1, CYP27A1, RALGAPA2, L3MBTL3, ZMYM2, RBM42, BSDC1, DSP, TPD52, GMNN, TRIM27, TRIM6, MRPL15, YME1L1, MCM6, PMPCA, CCAR1, KHK, TUBB1, CEP135, AMOT, MAST3, AHCYL1, SYMPK, ERBB3, FYCO1, CCDC121, TRPC4AP, MBOAT7, CRY2, GGCX, EPB41L3, HNRNPA3, GAB2

Column: jciinsight-8-167712-s128.xlsx-Sheet1-Unnamed_4
Caption: Supplemental table 1
Genes (1259): CLTC, MARF1, SF3B6, ELOVL7, SIGLEC1, HDAC1, KRT18, INTS1, AMOTL1, NCEH1, XYLT1, MYO1D, C11orf98, STAG2, NCKAP1, ZMYND11, CCPG1, ZNF506, BNIP3, TATDN1, KNG1, PTBP3, MBNL1, OPA1, ZNFX1, RPS26, DDX47, TAPT1, WEE1, MOCS3, POFUT4, CALD1, RRM1, CAMLG, PSMB8, RNASEH2C, ENO1, RBM42, TAB1, NUP160, GMPR, ZNF189, PPARD, IFIT1, EIF2AK1, MYO1E, FAF2, TSEN34, PYGL, SPRED1, CCT5, SYNE2, PTPRK, GAR1, ZC2HC1A, TBKBP1, C1D, ELOVL1, SAV1, FOXN3, GLB1L2, CDYL2, MYLIP, CYBA, ADI1, ZBTB4, UBAP2L, EXOC2, BTBD10, TXLNA, HAPSTR1, SERBP1, ARHGAP18, MLH1, CEP135, NUP133, TCF25, SLC37A2, DDX24, NDUFS5, CEP85, SVIL, TRIM27, TUSC3, ZMIZ2, CTDP1, MYO1C, COL6A3, RPL5, IQGAP1, IRS2, CROT, IFT38, DOCK9, GART, KLHL42, MKLN1, S100A8, HGD, DDX42, FANCF, RSRP1, NRDE2, CNOT4, FAU, AOX1, CCNDBP1, DDX39A, ZNF697, EIF3M, TNS2, IPO7, DNAJA1, CEPT1, SLC35B1, SIN3A, OSBPL2, UBR7, ATG5, MYO9B, TXNIP, HSPA5, EPG5, IGF1R, MAPKBP1, TOP1, MAPK1, MAPK8IP3, MAP3K1, HNRNPH2, INTS9, TUBE1, MYO1B, TLR2, SMARCB1, HYCC2, TOMM70, MTMR6, UTRN, VPS53, SH3BP5, PTPN14, DENND5A, ITPKC, VWA8, INF2, NUP107, GMNN, WDR24, SSR4, EPS8L2, PLEC, RIOK1, AGO4, TMEM209, FNDC3A, ZNF106, HUWE1, CHPF2, AKTIP, AKAP11, CAPN5, HNRNPK, MMP11, CDK18, CACYBP, EIF2AK2, SF3A3, USF1, GALNT15, RPS11, DHX8, KANK1, YY1AP1, TULP4, NEK9, COPB2, CREBRF, AFF4, P3H4, ZFX, DPY19L4, SLC17A3, BCL2L1, MAGED2, IL32, PREX1, GBP2, FTSJ3, ANK3, EPAS1, EXOC6B, SLC38A9, RASSF1, G3BP2, OSMR, ZFAT, BTN3A3, SNX18, CEP192, GET3, PLOD1, FGR, TAF9B, NTPCR, ERG, AOAH, WAS, CRAMP1, SHC1, CCNE1, ZNF665, UBR5, NDUFC2, TASOR, ACTR8, RGL1, CASP7, SEC61A1, CNN1, TWF2, STIP1, ELOVL2, KLHL24, FN3KRP, NUP205, COX4I1, RAD17, CYP20A1, ADD1, CTSK, SEL1L3, PPP2R1A, SYNPO, FN3K, RALGAPA1, CADPS2, NSUN3, RHOBTB1, CYFIP1, SET, SAMHD1, AKAP12, FOXC2, CDC37, KCNJ5, ITGB2, DES, GNA14, ARHGEF1, EXT2, BTBD3, SLC25A3, DST, FNDC3B, SCRN2, EPB41L3, PFKFB3, TENT2, FLYWCH1, MAP3K20, GLYAT, PDZK1IP1, AMOT, AP5Z1, ANKEF1, ASAP2, HHLA2, ESYT2, ETS2, ERCC5, KLHDC7B, BICD2, AHNAK, BSCL2, SH2D3C, GPAT4, CAVIN1, SYNE1, CD36, FKBP15, HLA-B, TRIM33, ADSS2, GUCY1B1, U2AF2, CEP97, PICALM, ARCN1, GPT, RPS6KA2, RAPGEF5, WBP2, MCRS1, CUBN, PRKRIP1, PPP4R3B, AKAP1, MYO6, WDR3, CCDC59, MTCH1, PPP1R21, CAV1, XRCC5, PBK, SH3KBP1, EMC3, FKBP4, ZNF394, NAIP, SPCS1, PPP2R5D, ZFYVE16, EDC4, MTSS1, ARHGAP35, RMC1, SF3B3, EAPP, SSR1, LRRC42, MTOR, KPNB1, GNL2, FADS2, USP5, ROR1, PHKB, ARF5, RPP21, JAK2, RFX2, MTX1, DYNC1H1, ZNF24, RSAD2, SETD3, RNF111, CD302, ZNF45, DCAF13, PRPF31, SAMD9, CHIT1, GNL3L, ABCC3, TNS1, CDK5RAP3, NDUFB6, USP34, L3HYPDH, GNAS, AP2S1, ZNF397, PHF10, PDZD11, GBP4, FAM120B, CDC16, SNX4, HNRNPUL2, ITGAV, UBA1, TRRAP, GNAI2, NKG7, MSN, PLXNA1, GLYATL1, PPL, TAGLN, KLHL11, C4A, CCDC14, LIG1, H2BC5, MAOB, ANAPC1, ZNF264, DCAF5, SREBF2, SNRK, CUL1, MYLK, AIG1, VPS29, MYSM1, SURF4, FTSJ1, PSMD6, HNMT, EXOC3L2, EPB41, HSPB1, ORMDL1, SLA, ASTN2, WASF2, ENPEP, TUBB, DESI1, FZD8, PLXND1, KCTD20, ADA2, TAF1, TDRD7, FBXO6, HSP90AA1, PCED1B, ABHD4, BIN2, YTHDF2, HIPK2, FGD5, STAT2, MTERF1, ITM2B, DCAF11, CLPTM1, ANKRD22, PRRC2C, KLHL20, TMED7, NFIX, KIN, ATPAF1, ZMYM4, NCAPD3, IFT122, PDLIM1, PCYOX1, PSME2, SPTAN1, HNRNPA0, MYH9, TIPARP, CLIP3, HPS3, GNA11, CPT1A, CCND3, APBB3, KDM2A, APOL2, ERGIC3, TTI2, ITGA6, GBGT1, ZEB2, MORN1, GLI2, TMBIM6, LAMTOR2, GNAI1, PIK3C2A, CYP27A1, PDIA6, HLA-A, SEC14L1, ZNF138, SMC4, SPG11, UBR2, ABCD1, RBM22, JCHAIN, UBE2N, NCOR2, FAR1, MAGT1, TMX4, ZNF148, LAPTM5, SMARCA5, IFIT3, BCKDHA, PITPNA, LAMB2, RAN, VIRMA, SLC28A1, EIF3L, CEP15, COASY, FZD1, UNC5B, SYNPO2, AP1B1, STAT6, EXOC4, ANXA7, CNOT1, TDP2, HMOX2, NACC1, NRARP, RPL15, CSNK1A1, TOMM5, MBNL2, FDPS, DHX9, DPYD, HNRNPA1, RPIA, GTF3C3, LAMC1, IRF2, ERH, GTF3C4, ARL4A, SLC47A2, HLA-DOB, AZIN1, FGGY, CPVL, ITGA11, PCBP2, BIRC6, PTPRC, NRDC, HHAT, FBXO38, GBE1, NOC3L, RPUSD2, KLHL36, MMP7, PTK7, SUPT6H, CD99, SNX8, ANKHD1-EIF4EBP3, VMA22, TUBGCP2, PARP14, EEA1, ELOVL5, SKIC2, ADAM10, FNBP1, ORC2, SPTBN1, LMAN1, ARAP3, LMNA, WDR1, C3, TTC19, ETNK1, ZNF598, STK24, POLR2C, PPP1CA, CSNK2A1, GUCY1A1, MYCBP, OSBPL8, UBE3A, TNFAIP2, NDUFA12, ANKRD17, UNC119B, TAGLN2, POGZ, VCL, CIZ1, EIF2A, SLC23A2, EIF4A1, PARP12, DYRK2, SNRNP25, SPATC1L, AHNAK2, SGK1, AOC1, MCM3, NEK4, STAT1, IVNS1ABP, LZTS1, TBC1D10A, ARHGEF40, KPNA6, CC2D2A, TPP2, TSC2, AHR, DCLRE1B, USP48, MX1, PSMB4, EHD2, ASB1, NBPF1, VCPIP1, OGFR, DNAJC16, PPP1R9B, USP8, MED12, CYTIP, GABARAPL2, A2M, EXOC6, RAB2B, TUBA1A, GPS1, SLC68A1, AHCTF1, CSNK1E, RPL13A, ID3, RPL35, PPP1CB, SBF1, MARCHF6, ZFYVE21, ZNF486, GZF1, HACD3, CAMTA2, LRP1, KBTBD7, ALPK2, VPS26A, AHCYL1, NNMT, ZNF710, ACACB, NUP188, RBM23, RAB1B, SLC26A6, GMPPA, FLII, PITHD1, ATP1B2, USP13, PTGR3, NEMF, FAM91A1, ECPAS, EIF2S1, RPS6KA3, H2BC12, PRPF6, TRIM34, RASA3, CPSF7, TYMS, PCNX1, CHMP2A, ALG5, SPTLC2, NELFE, CPSF1, SLC6A19, EEF1AKMT2, COXFA4L2, CAB39, ITIH4, ATM, FTL, NFRKB, SPP1, NOL9, TOB1, MRPL43, STARD7, GALK2, LMTK2, MCM6, MED20, SPRYD3, PELP1, ITGB4, LRCH1, CFAP251, MAP3K5, CFI, TGS1, WDR11, ERBB3, KIF3B, AQR, MIER1, ASPA, CD53, AP3M2, TGFB3, SH3BP1, CRKL, LDOC1, RBL2, PSME3IP1, NFATC1, FGA, PPP4C, NSUN4, RABGAP1, SNRNP200, CHORDC1, GBP1, TNC, POLK, ITGAX, AKAP13, LITAF, CUEDC2, DOCK1, SMPD4, PRR12, KHK, NT5DC1, SBF2, SDS, MAP4, MKS1, AP3D1, HECTD2, BCAR3, PCF11, PSMA5, NHERF1, CELF1, TAF9, NAPA, CLUH, AGXT2, ZNF292, SPECC1L, H4C15, PPP5C, ZNF432, H1-2, MED23, PARP8, PDRG1, TRAPPC2B, TTL, FSCN1, EP400, COPS4, DENND1B, POLR2A, USP9X, CYB5R1, CRAT, MACF1, DUSP6, DNAAF5, VPS37A, DLG3, THEMIS2, BSDC1, BBS4, MED18, ALG10B, PPM1G, LTN1, TMEM106A, HIF1A, SGSM1, ASAP1, VWF, PPM1D, TENT4B, SUPT16H, DPP7, CUL4B, SYK, MBOAT7, UVRAG, MATR3, ATP2B4, HLA-DQB1, NXF1, CYP3A4, PTBP2, CEP89, CSE1L, CRYBG1, MRPL18, TOP6BL, GRK2, TWF1, BAIAP2, HAGH, SNRNP40, DICER1, KPTN, ARHGAP24, POLR2E, TXNDC16, TTC17, SLC30A6, METTL14, FKBP8, FARS2, GAB2, LYPLAL1, SMARCE1, MAK16, TUT4, GGT5, ABHD17A, PRPF19, WDR36, ARL14EP, BBOX1, YME1L1, PEPD, PTPN12, IDO1, L3MBTL3, DLG2, GNA15, KAT7, KANK2, HERC4, ZBTB20, CTDSPL2, ARFGAP3, ZNF181, CAPRIN1, ZWILCH, NCAPH2, LIMA1, MAF, ELAC2, TBX3, SP100, KLC2, TRIM25, ZFYVE26, KLF3, KLHL27, DEPDC7, DHPS, PMM1, FRMD6, LATS2, DOCK2, PHF20L1, LCMT1, SP140L, INTS14, UNC119, ANPEP, CMIP, ANGPTL2, GJA4, DGUOK, DPY19L1, LARP4, DLG5, CLCC1, H6PD, MAP3K6, DDX39B, CUEDC1, TTC27, TRPC4AP, ACTR10, HDAC2, RMI1, CDC73, MGME1, LTBP3, ARIH1, PDZD2, CCND1, ZNF71, PODN, ARHGEF2, KLC4, MSH3, PTPN6, PPP2R5C, ACTN4, BAIAP2L2, CCDC80, KLC1, EEF2, SLC35A5, ABLIM2, MYG1, NOP9, ARL4C, VPS11, FBXO31, STAB1, XPO1, PRKAG2, MCC, JAK1, RPS17, DHX33, BCAS2, MOAP1, FEM1A, PGM5, CABIN1, ZNF724, URB1, ABI1, USP7, ESS2, INPP5B, STK3, PLEKHA2, YWHAG, NECAP2, MCF2L, UVSSA, MGST1, KAT5, ITM2A, WWTR1, NFE2L1, PATL1, RAD50, RDX, DNMT1, PSMD8, DOCK8, ARHGAP10, STOML2, TNFSF10, PTK2, EWSR1, STAT3, MED13L, NKTR, MPV17, ZNF175, TNIK, PAFAH1B2, PLXNB2, ARHGAP1, MLPH, WDFY4, ATP1B1, ST3GAL1, ZYX, SRSF10, MTCL2, C7, ITPR2, COPA, VPS13C, ADH1B, MOB3A, NIPBL, SUFU, MORF4L1, CIAO3, SMG1, ARHGEF28, OGFOD2, CEP85L, MYO18A, NAA15, INPP5E, ZNF32, OSGIN2, MIOX, TRAM1, RNASEH2B, ZNF281, SMC1A, NCOA7, KLHL26, SESN3, ZC3H18, EHD3, ATP6V1A, SHQ1, SBDS, MYL6, VPS13B, RBM25, ACY1, APBB1IP, WDR6, GGA2, FLT4, CLPTM1L, PEX5, PIGU, SESN1, ZNF254, KDM4B, MATCAP2, SLC44A2, ADNP, TP53, PLCG2, YTHDC1, PARN, PTK2B, TDG, MAN2B2, COMT, MPC1, PARP15, HMOX1, MCL1, PPP1R13L, MYORG, ACOX3, VPS41, EHMT2, PEA15, ZNF195, ARAP1, KANSL3, PRKACB, PARP3, ATP6V0D1, FMNL3, DOCK7, DOCK4, MATCAP1, HNRNPH1, VWA1, PARD3B, VIM, SLF2, IQGAP2, BAZ1B, PLIN2, CD58, TUBB6, TMED9, DENND3, SLC12A4, ACO1, CPA3, AMOTL2, MCM4, CSNK1G2, ARHGEF12, FAT1, DHX29, VAC14, STOM, PIAS3, ZNF326, SF3B5, BMS1, IFIH1, RPLP2, CRY2, BUB3, FABP4, PIK3CD, PRKDC, GTPBP10, DOCK6, EIF3I, BRAP, UGCG, MYO10, ITSN2, RPL29, SEL1L, FMO1, DEGS1, HSP90AB1, LLGL2, TPT1, LPXN, CPLANE1, FLT1, CYB5R3, PIK3R4, SF3A1, POT1, PSME1, NSA2, MYH11, NUDT12, SPCS2, SLC25A32, TSPAN1, PDCD6, DNTTIP1, NPEPPS, RIOK3, GIPC1, PLK2, PRPS1, SERPINH1, C11orf96, RB1CC1, PSMF1, SMC5, LMNB1, CHD5, PKD2, HNRNPL, NLN, TBK1, SAMD4B, PAIP1, CLIC4, LYSMD1, SBNO2, ZNF680, SFPQ, TNFSF13, UBXN6, CBX1, TNK2, RPS29, BZW1, DNM2, ABI3, KBTBD6, CEBPZ, LIN54, FYN, UBP1, AGL, RBBP7, EP300, UFD1, ABLIM1, MAST3, DNAH11, NCAPD2, COPS2, PAQR7, HELZ2, TFIP11, SLC7A2, COG1, DPT, DYRK1A, CCDC82, COMMD10, ZBTB11, HAT1, ARHGAP29, AHSA1, PSMD3, CBX3, NET1, RPS21, ALG12, FAM168A, PNPLA6, C15orf40, ISG20, BBS9, MAPKAPK2, UPF2, PPP2R3A, CNDP2, SCLT1, MRC1, CRIP1, POLR2B, FLNA, ARHGAP5, RAPGEF6, ROCK2, ANKRD10, NPM1, PLEKHG4, MOB1A, RPL19, ATAD2, KLHL5, POLE, PLXNA3, TOP3B, ANO4, PTPN23, ZNF570, PDGFRB, RHPN2, S100A16, BHLHE41, UTP20, CWF19L1, PMPCA, BAG3, H2AJ, GRAP, HCFC1, INPP5D, FOLR2, PRPF8, OSBPL1A, ZNF12, ASH1L, GALNT14, ADAMTSL3, FBRS, NUCLEOLIN, XRN1, RPL3, MGRN1, AP3M1, RARS1, CCDC121, PTPA, TRABD, BAIAP3, LRRK2, BGN, VPS37B, NBPF15, SAFB, CERT1, NUP42, HELZ, ARHGAP27, IREB2, XPO6, FOLH1, RPN2, FBXL5, ZNF107, PICK1, CYP3A7, TTLL5, TES, MSC, ARHGEF37, SEC13, SUN2, HSPBP1, SLC13A1, WDR35, TCAF1, ZNF473, CAND1, EIF3H, IFT70A, KIF7, SYTL2, EIF3B, RALGAPB, ATXN10, FNIP2, PDLIM2, CRNKL1, ZNF226, PLOD2, SART1, PI4KA, ANKZF1

Column: jciinsight-8-167712-s130.xlsx-Figure_1-Unnamed_1
Caption: Supporting data values
Genes (8): GZMA, CTLA4, BTLA, PRF1, CD86, CD80, LAG3, GZMB
